Paper: PMC10950933
Source: Rummagene, which extracts columns of genes from supplementary tables. Genes are given as human symbols even where the study used another organism, and not in the table's order.

Column: fgeed-06-1304110.nxml-TABLE_1-Gene
Genes (8): HTT SNCA BDNF ATXN7 ATXN2 ATXN3 ATXN1 APOE
